Paper: PMC8999778
Source: Rummagene, which extracts columns of genes from supplementary tables. Genes are given as human symbols even where the study used another organism, and not in the table's order.

Column: ijms-23-03929.nxml--Protein
Caption: fertilization rates [46]. This relationship between IZUMO1 and other fertilization proteins are summarized in **Table 3**  Articles studying the relationship between IZUMO1 and other proteinsFIMPSPACA6TSSK6GLIPR1L1ADAM3ACE3INPP5BCAPZA3TMEM190TPST2LatAEQTNDpy19I2DCST1/2SPACA6PtdSerCD9OMC32
Genes (10): CD9 EQTN GLIPR1L1 CAPZA3 SPACA6 TMEM190 TPST2 INPP5B TSSK6 FIMP1
